Gene lists read by software from the paper's tables and supplementary files (Rummagene). Names were converted to human gene symbols, whatever the organism studied; row order is not kept.

Genes (7): NUDT16, VEGFA, HEXA, ANGPTL3, PDCD1, APOB, TP53
Column: 41467_2025_60124_MOESM3_ESM.pdf-12-Unnamed_0

Genes (5): NLRC4, NUDT16, FGF18, PPP1R12C, KLHL29
Column: 41467_2025_60124_MOESM4_ESM.xlsx-Figure_6d-Unnamed_1

Genes (9): NUDT16, APOB, NLRC4, PDCD1, PCSK9, HBG1, KLHL29, ANGPTL3, HEXA
Column: 41467_2025_60124_MOESM4_ESM.xlsx-Figure_9b-Unnamed_1

Genes (7): KLHL29, PCSK9, HEXA, ANGPTL3, NUDT16, APOB, PDCD1
Column: 41467_2025_60124_MOESM4_ESM.xlsx-Figure_9e-gRNA

Genes (5): KLHL29, PDCD1, ANGPTL3, NUDT16, APOB
Column: 41467_2025_60124_MOESM4_ESM.xlsx-Figure_S11a-gRNA; 41467_2025_60124_MOESM4_ESM.xlsx-Figure_S11b-gRNA

Paper: PMC12122708
